Source: Rummagene, which extracts columns of genes from supplementary tables. Genes are given as human symbols even where the study used another organism, and not in the table's order.

Genes (6): SCN8A, KCNT1, SCN1A, DEPDC5, SCN5A, KCNH2
Column: v1.xml-Table_1-Gene_symbol

Paper: PMC13500304
